Paper: PMC6237394
Source: Rummagene, which extracts columns of genes from supplementary tables. Genes are given as human symbols even where the study used another organism, and not in the table's order.

Column: pone.0207470.s005.xlsx-Sheet1-SMARTpool_target
Caption: in 96 well plates. 24 h after seeding, Dharmacon SMARTpools for the indicated genes (**S1 File**)  Primary data from siRNA screen of FERM proteins.Genes with an annotated FERM domain were analyzed for reduced AREG secretion in CRB3-expressing MCF-10A cells using the AREG ELISA. Data are the calculated AREG amounts in pg/mL. Data are representative of n = 3 experiments.(XLSX)  Click here for additional data file
Genes (30): JAK2 PTPN3 RDX PARD6B PTPN13 PTPN14 JAK1 FRMPD2 PALS1 PTK2 FARP2 NF2 PTPN21 EPB41L5 EPB41L4A PARD6G PTPN4 TLN2 JAK3 EPB41L2 EPB41 TYK2 EZR MSN MYO10 AREG TLN1 PARD6A EPB41L4B PTK2B
